Paper: PMC6644523
Gene lists read by software from the paper's tables and supplementary files (Rummagene). Names were converted to human gene symbols, whatever the organism studied; row order is not kept.

Column: 1414-431X-bjmbr-52-7-e8732.nxml--Target_Gene
Caption: (p65 subunit), and cyclophilin A (housekeeping gene) genes were measured using primers listed in **Table 1**  List of primersCyclophilin Aα-actinBNPC3CFBCFHNF-kBIL-6TNF-α
Genes (6): NFKB1, C3, IL6, CFH, NPPB, CFB
